Paper: PMC10583098
Gene lists read by software from the paper's tables and supplementary files (Rummagene). Names were converted to human gene symbols, whatever the organism studied; row order is not kept.

Column: bmjgast-2023-001141supp001.csv--Gene
Genes (24): BACH2, BCL2A1, BCL2L11, CCDC88B, CD226, CD28, CLEC16A, FOXP1, FUT2, GPR35, HDAC7, HNRNPUL1, IL2RA, INPP5A, MME, MMEL1, MST1, PRKD2, PSMG1, SH2B3, SIK2, TANGO6, TCF4, UBASH3A
